Paper: PMC12357864 (part 1 of 4)
Gene lists read by software from the paper's tables and supplementary files (Rummagene). Names were converted to human gene symbols, whatever the organism studied; row order is not kept.

Column: 41467_2025_63075_MOESM7_ESM.xlsx-B_UC_TEAR_EV_PRO-Genes
Genes (1008): AAAS AARSD1 ABI1 ACADM ACADS ACAT1 ACE ACO2 ACOT13 ACP3 ACR ACRBP ACRV1 ACSBG2 ACSL1 ACTA2 ACTB ACTG1 ACTL7A ACTN4 ACTR1B ACTR2 ACTR3 ACTRT2 ACTRT3 ADAM10 ADAM9 ADCY10 ADGRV1 ADH7 ADIRF AGR2 AGRN AHCY AHNAK AIMP1 AIMP2 AK1 AK7 AKAP3 AKAP4 AKR1A1 AKR1B1 AKR7A2 ALB ALCAM ALDH1A1 ALDH3A1 ALDH9A1 ALDOA ALOX15B ALPL AMY1A ANG ANGPTL1 ANO1 ANO6 ANPEP ANXA1 ANXA11 ANXA2 ANXA3 ANXA4 ANXA5 ANXA6 ANXA7 ANXA9 APCDD1L APMAP APOA1 APOA2 APOA4 APOB APOC1 APOD APOE APOF AQP1 AQP5 ARF3 ARF6 ARHGDIA ARHGDIB ARL8B ARMC12 ARPC1B ARPC2 ARPC3 ARPC4 ARPC5 ASRGL1 ASS1 ATG3 ATP1A1 ATP1B1 ATP1B3 ATP2B3 ATP5F1A ATP5F1B ATP5F1C ATP5MF ATP5PB ATP5PO ATP6AP1 ATP6AP2 ATP6V0D1 AZGP1 B2M B3GAT3 B4GALT1 B4GALT4 B4GAT1 BAIAP2 BANF1 BANF2 BNC2 BTD C1GALT1C1 C1QC C1QTNF1 C1orf56 C3 CA12 CA2 CA4 CA6 CAB39 CABYR CACNG6 CALM1 CALR CALU CAMP CAND1 CANT1 CAP1 CAPG CAPN1 CAPN2 CAPN5 CAPNS1 CAPS CAPZA1 CAPZA3 CAPZB CBR1 CCIN CCL28 CCT2 CCT3 CCT4 CCT5 CCT6A CCT6B CCT7 CCT8 CD14 CD164 CD44 CD46 CD47 CD55 CD59 CD63 CD9 CDC42 CDH1 CEACAM5 CEACAM7 CENPE CEP350 CFAP161 CFAP20 CFB CFL1 CHI3L2 CHID1 CHMP1B CHST1 CHST14 CIB1 CIMAP1A CIMIP2A CKB CLDN3 CLDN4 CLIC1 CLIC4 CLIP1 CLTA CLTC CLU CLXN CMPK1 CNDP2 CNN2 COL6A1 COPA COX5A COX6B1 COX6C COX7A2 COXFA4L3 CP CPD CPM CPNE1 CPNE3 CRIP1 CRISP1 CRISPLD1 CROCC CRTAP CRYAB CS CSNK2A1 CSNK2B CST1 CST3 CST4 CST5 CTBS CTNNA1 CTNNB1 CTNND1 CTSB CTSC CTSD CTSF CTSG CTSS CTSZ CTTN CUL3 CUTC CXCL17 CYB5R2 CYCS DAG1 DARS1 DAZAP1 DBNL DCD DCXR DDT DECR1 DEFA1 DIABLO DIRAS2 DKK4 DLAT DLD DLST DMBT1 DNAH17 DNAH7 DNAH8 DNAI2 DNAJA4 DNAJB9 DNAJC3 DNALI1 DNPEP DPEP3 DPP4 DPY19L2 DRG1 DSP DSTN DYNC1H1 DYNC1LI1 DYNC1LI2 DYNLL1 DYNLL2 ECI1 ECM1 ECPAS EDDM3B EDN3 EEA1 EEF1A1 EEF1D EEF1E1 EEF1G EEF2 EFHC1 EFHC2 EIF3F EIF4A1 EIF5A ELAPOR1 ELOB ELOC ELSPBP1 ENO1 ENO3 ENPP3 ENTPD3 EPPK1 EPRS1 ERAP1 ERG28 ERLIN1 ERO1B ERP44 ESD ETFA EVPL EXT2 EZR F11R F3 F5 FAAH FABP5 FAHD2B FAM20B FAM3C FAM3D FARSB FASN FAT2 FBP2 FGB FGG FGL1 FH FKBP4 FLNB FMOD FN1 FOLH1 FREM3 FSCN3 FSIP2 FUCA1 FXR1 FXYD3 GALNT10 GALNT2 GALNT3 GALNT6 GALNT7 GANAB GAPDH GAPDHS GARIN3 GARIN4 GCNT3 GDI2 GFUS GGH GGT6 GK GK2 GK3 GLB1L GLIPR2 GLO1 GLUL GMPPA GNA14 GNAI2 GNB1 GNB2 GNG12 GNG5 GNPTG GOLGA1 GOT1 GOT2 GPC4 GPI GPRC5B GPRC5C GPX4 GRN GSN GSR GSTK1 GSTM3 GSTP1 H1-0 H1-2 H1-4 H1-5 H1-7 H2AB2 H2AC4 H2AX H2AZ1 H2BC1 H2BC11 H2BC12 H3C1 H4C1 H6PD HADH HADHA HADHB HBA1 HBB HDDC2 HEBP2 HEXA HGD HINT1 HK1 HLA-B HLA-DRA HLA-DRB1 HNRNPA3 HNRNPM HOMER2 HP HP1BP3 HPRT1 HS3ST6 HSP90AA1 HSP90AB1 HSP90B1 HSPA13 HSPA1A HSPA1L HSPA2 HSPA4 HSPA4L HSPA5 HSPA8 HSPA9 HSPB1 HSPD1 HSPE1 HSPG2 HTRA1 HVCN1 HYOU1 IARS1 IDH3A IDH3B IFT74 IL1RN IL4I1 IMPA1 IMPDH2 IPO4 IPO5 IQCN IQGAP1 IRGC ISOC2 ITGA2 ITGB1 IZUMO4 JCHAIN JUP KIAA0319L KIF5B KLC1 KLHL10 KLK2 KLK3 KPNA2 KPNA5 KRT1 KRT10 KRT13 KRT14 KRT15 KRT16 KRT17 KRT18 KRT19 KRT2 KRT4 KRT5 KRT6A KRT6B KRT7 KRT78 KRT8 KRT85 KRT9 KTN1 LACRT LAMC1 LAMP1 LAMP2 LARS1 LASP1 LCA5 LCMT1 LCN1 LCN2 LCP1 LDHA LDHAL6B LDHB LDHC LELP1 LGALS3 LGALS3BP LIN7A LIPH LMAN1 LMAN2 LMNA LPO LRRC23 LRRC37A2 LSR LTF LYN LYPD2 LYPLA1 LYZ LYZL4 MACROH2A1 MAN1A1 MAN2A1 MAN2C1 MAT2B MATN4 MDH1 MDH2 MDK METRN MFGE8 MGAT1 MGP MIF MLEC MLF1 MOGS MRPS26 MSLN MSN MT-CO2 MTCH2 MUC1 MUC4 MUC5AC MUC6 MUC7 MVD MVP MYCBP MYDGF MYH14 MYH9 MYL12B MYL6 MYO1D MYO6 MYOF NAP1L1 NARS1 NDRG1 NDUFS1 NEU1 NHERF1 NIBAN1 NME2 NME3 NOMO3 NOSTRIN NPC2 NPEPPS NPM1 NPNT NPTN NRAS NSF NT5C1B NT5E NTN4 NUCB1 NUCB2 NUP155 NUP210L NUP93 OAF ODF1 ODF2 OPRPN OS9 P3R3URF P4HB PACS1 PACSIN3 PAEP PAFAH1B1 PAFAH1B2 PAM PARK7 PATE1 PCBP1 PCMT1 PCYT2 PDCD6IP PDGFC PDHA2 PDHB PDIA3 PDIA4 PDIA6 PDILT PDLIM1 PDZK1IP1 PEBP1 PEBP4 PEF1 PFKFB4 PFKL PFKM PFKP PFN1 PFN2 PFN3 PGAM1 PGAM2 PGC PGD PGK1 PGK2 PGRMC2 PHB1 PHB2 PHGDH PIGR PIP PKM PLA1A PLA2G2A PLA2G4B PLEC PLEKHB2 PLOD1 PLOD3 PLP2 PLS3 PLTP POC1B PODXL PON3 POTEI PPIA PPIB PPL PPM1L PPP1CB PPP1CC PPP1R7 PPP2R1A PPP6C PPP6R1 PRDX1 PRDX2 PRDX4 PRDX5 PRDX6 PRKACA PRKAR1A PRKAR2A PRKCSH PROM1 PROM2 PRPF19 PRPS2 PRR4 PRSS1 PRSS23 PSAP PSAPL1 PSMA2 PSMA3 PSMA4 PSMA5 PSMA6 PSMA7 PSMA8 PSMB1 PSMB2 PSMB3 PSMB5 PSMB6 PSMC4 PSMC6 PSMD1 PSMD11 PSMD12 PSMD13 PSMD14 PSMD2 PSMD3 PSMD5 PSMD8 PSME1 PSME2 PTGES3 PTGFRN PTGR1 PTN PTPA PTPRF PTPRJ PYCR3 PYGB PYGL QSOX1 RAB10 RAB11A RAB14 RAB1A RAB25 RAB27A RAB27B RAB2A RAB35 RAB3D RAB5A RAB7A RAC1 RACK1 RAE1 RALA RAN RAP1B RAP2A RARRES1 RARS1 RCC1 RCN1 RDX REG3G RHOC RNASE13 RNASE4 RNH1 RNPEP ROPN1B RPL10 RPL11 RPL13 RPL13A RPL14 RPL15 RPL17 RPL18 RPL18A RPL19 RPL21 RPL23 RPL23A RPL24 RPL26 RPL27 RPL27A RPL28 RPL29 RPL3 RPL31 RPL32 RPL34 RPL36AL RPL4 RPL5 RPL6 RPL7 RPL7A RPL8 RPLP0 RPLP2 RPN2 RPS11 RPS14 RPS15 RPS15A RPS16 RPS18 RPS19 RPS2 RPS23 RPS24 RPS25 RPS26 RPS29 RPS3 RPS3A RPS4X RPS5 RPS6 RPS7 RPS8 RPS9 RPSA RRBP1 RSPH6A RSPH9 RTRAF RUVBL1 RUVBL2 S100A10 S100A11 S100A13 S100A14 S100A16 S100A4 S100A6 S100A8 S100A9 S100P SAMHD1 SAR1B SAXO1 SCCPDH SCEL SCGB1D1 SCGB1D2 SCGB2A1 SCGB2A2 SCP2 SDCBP SDCBP2 SDF4 SDHA SEC22B SELENBP1 SELENOF SEMA3C SEMA3E SEMA3G SEMG1 SEMG2 SEPTIN2 SEPTIN9 SERPINA1 SERPINA3 SERPINB1 SERPINB5 SERPINB6 SERPINF1 SERPING1 SERPINI1 SFN SFRP1 SH3BGRL SHMT1 SIL1 SKP1 SLC12A2 SLC14A1 SLC25A10 SLC25A3 SLC25A31 SLC25A5 SLC2A14 SLC2A5 SLC34A2 SLC38A10 SLC3A2 SLC44A2 SLC5A1 SLIT1 SLIT3 SLPI SMPDL3B SND1 SOD1 SOD2 SORD SORT1 SOSTDC1 SPA17 SPACA1 SPACA3 SPACA5 SPACA7 SPACA9 SPACDR SPAG6 SPANXA1 SPANXB1 SPARCL1 SPATA18 SPATA19 SPATA3 SPATA31F3 SPCS2 SPCS3 SPESP1 SPINK2 SPINT3 SPMIP4 SPMIP6 SPOCK3 SPRR1B SPRR3 SPTAN1 SPTBN1 SRI SRPRA SSBP1 ST13 ST3GAL1 STAU1 STEAP4 STIP1 STK26 STOM STX7 STXBP2 SUCLA2 SULF2 SURF4 SYNGR2 SYPL1 TACSTD2 TAGLN2 TAPBP TCN1 TCP1 TCP11 TEKT2 TEKT3 TEKT4 TEKT5 TEX101 TF TFF1 TGM2 TGM4 TIMP1 TIMP3 TINAGL1 TKFC TMED10 TMEM59 TMEM63A TMPRSS2 TMSB4X TNFSF10 TNFSF13 TOLLIP TOR1B TOR3A TPI1 TPP1 TPP2 TRIM29 TRIM42 TRIML1 TRIP13 TSG101 TSGA10 TSKU TSN TSPAN13 TSPAN14 TSPAN6 TUBA1B TUBA3C TUBB2A TUBB4B TUBB6 TUFM TXN TXNDC16 TXNDC17 TXNDC5 TXNL1 UBA1 UBA6 UBB UBE2N UCHL3 UGGT1 UGP2 UMOD UPK1B UPK3BL1 UQCRB UQCRC1 UQCRC2 USP7 VARS1 VAT1 VBP1 VCL VCP VDAC2 VDAC3 VPS13A VPS37B VRK3 VWA1 WDR1 WFDC8 XPO1 XPO7 YARS1 YWHAB YWHAE YWHAG YWHAQ YWHAZ ZG16B ZPBP

Column: 41467_2025_63075_MOESM7_ESM.xlsx-C_EVGpro_TEAR_EV_PRO-Genes
Genes (2245): A2M AAAS AARS1 AARSD1 AASDHPPT ABCB6 ABCC4 ABCD3 ABCF3 ABHD10 ABHD14A ABHD14B ABHD16A ABHD18 ABI1 ABRACL ACAA2 ACACB ACADM ACADS ACADSB ACADVL ACAT1 ACAT2 ACE ACLY ACO2 ACOT8 ACP1 ACP2 ACP3 ACP5 ACR ACRBP ACRV1 ACSBG2 ACSL1 ACSL3 ACSL6 ACTB ACTC1 ACTG1 ACTL7A ACTL9 ACTN1 ACTN4 ACTR1A ACTR1B ACTR2 ACTR3 ACTRT2 ACTRT3 ADAM10 ADAM15 ADAM17 ADAM32 ADAM7 ADAM9 ADAMTS12 ADGRF1 ADGRG6 ADGRL2 ADGRV1 ADH1C ADH5 ADH7 ADIRF ADM ADPGK ADRM1 ADSS2 AFDN AGL AGR2 AGR3 AGRN AGRP AHCY AHCYL2 AHNAK AHSA1 AHSG AIFM1 AIMP1 AIMP2 AIP AK1 AK2 AK7 AK8 AK9 AKAP3 AKAP4 AKR1A1 AKR1B1 AKR1E2 AKR7A2 AKT1 ALAD ALB ALCAM ALDH16A1 ALDH1A1 ALDH1A2 ALDH1A3 ALDH1L1 ALDH3A1 ALDH3A2 ALDH7A1 ALDH9A1 ALDOA ALOX15B ALOX5 ALPL AMY1A AMY2B ANG ANGPT1 ANGPTL1 ANKRD28 ANO1 ANO6 ANPEP ANXA1 ANXA11 ANXA2 ANXA3 ANXA4 ANXA5 ANXA6 ANXA7 ANXA8 ANXA9 AP1B1 AP1G1 AP1M2 AP2A1 AP2A2 AP2M1 APCDD1L APCS APEH APMAP APOA1 APOA2 APOA4 APOB APOBEC3A APOC1 APOC2 APOC3 APOD APOE APOF APOH APP APPL2 APRT AQP1 AQP5 ARCN1 ARF3 ARF4 ARF5 ARF6 ARFGEF2 ARHGAP1 ARHGDIA ARHGDIB ARHGEF7 ARL1 ARL13B ARL2 ARL3 ARL8B ARMC12 ARMC3 ARPC1A ARPC1B ARPC2 ARPC3 ARPC4 ARPC5 ARPC5L ARRDC1 ARSA ART3 ASAH1 ASB6 ASPH ASRGL1 ASS1 ATAD3A ATG3 ATIC ATL3 ATP1A1 ATP1A4 ATP1B1 ATP1B3 ATP2A2 ATP2B1 ATP2B2 ATP2B4 ATP5F1A ATP5F1B ATP5F1C ATP5F1D ATP5F1E ATP5ME ATP5MF ATP5PB ATP5PD ATP5PF ATP5PO ATP6AP1 ATP6AP2 ATP6V0A1 ATP6V0C ATP6V0D1 ATP6V1A ATP6V1B1 ATP6V1B2 ATP6V1E1 ATP6V1F ATP6V1G1 ATP8B1 ATP9A ATRN AZGP1 B2M B3GALNT1 B3GALT5 B3GAT3 B3GNT2 B3GNT3 B3GNT7 B4GALT1 B4GALT3 B4GALT4 B4GALT5 B4GAT1 BAG1 BAG5 BAG6 BAIAP2 BANF1 BANF2 BCAP31 BCAS1 BDH2 BGN BKGD BLVRB BMP3 BNC2 BPNT1 BPNT2 BRK1 BROX BSG BST1 BTD BTN3A2 C17orf75 C1GALT1C1 C1QA C1QB C1QBP C1QC C1QTNF1 C1R C1RL C1orf116 C1orf56 C2 C3 C4A C4BPA C6orf120 CA12 CA2 CA4 CA6 CAB39 CABYR CACNG6 CACYBP CAD CALM1 CALML3 CALR CALU CAMK1 CAMK2D CAMK2G CAMP CAND1 CANT1 CANX CAP1 CAPG CAPN1 CAPN2 CAPN5 CAPNS1 CAPNS2 CAPS CAPZA1 CAPZA2 CAPZA3 CAPZB CARD11 CARHSP1 CARMIL1 CASK CASP3 CASP7 CAST CBR1 CBY2 CCDC200 CCDC40 CCDC6 CCDC63 CCDC7 CCDC81 CCDC88A CCIN CCL28 CCN1 CCN5 CCT2 CCT3 CCT4 CCT5 CCT6A CCT6B CCT7 CCT8 CD14 CD151 CD164 CD177 CD2AP CD38 CD44 CD46 CD47 CD55 CD58 CD59 CD63 CD74 CD81 CD82 CD9 CD99 CDC37 CDC42 CDC42BPB CDCP1 CDH1 CDRT15 CDSN CEACAM1 CEACAM5 CEACAM6 CEACAM7 CENPE CERS5 CFAP107 CFAP161 CFAP20 CFAP276 CFAP44 CFAP45 CFAP52 CFAP57 CFAP58 CFAP77 CFB CFH CFL1 CGAS CHD6 CHI3L2 CHID1 CHMP1A CHMP1B CHMP2A CHMP4B CHMP5 CHP1 CHST1 CHST14 CHTOP CIB1 CIMAP1A CIMAP1B CIMIP2A CIRBP CISD1 CKAP4 CKAP5 CKB CLCA4 CLDN1 CLDN10 CLDN4 CLIC1 CLIC4 CLIC6 CLINT1 CLIP1 CLN5 CLNS1A CLPTM1 CLTA CLTB CLTC CLU CLXN CMAS CMBL CMPK1 CNDP2 CNIH4 CNN2 CNP COASY COCH COG3 COL18A1 COL6A1 COL9A3 COMMD3 COMT COPA COPB1 COPB2 COPE COPS4 COPZ1 CORO1B COX16 COX4I1 COX5A COX5B COX6B1 COX6C COX7A2 COXFA4 COXFA4L3 CP CPD CPE CPM CPNE1 CPNE3 CPQ CPT1B CPT2 CPVL CPZ CRABP2 CRAT CREG1 CRIP1 CRIP2 CRISP1 CRISP2 CRISPLD1 CROCC CRTAP CRYAB CRYBG1 CRYL1 CRYM CRYZ CS CSDE1 CSE1L CSNK1A1 CSNK2A1 CSNK2A2 CSNK2B CSRP1 CST1 CST2 CST3 CST4 CST5 CSTA CSTB CT47A1 CT83 CTBS CTNNA1 CTNNB1 CTNND1 CTSA CTSB CTSC CTSD CTSF CTSG CTSH CTSL CTSS CTSZ CTTN CUL3 CUTA CUTC CXADR CXCL17 CYB5R1 CYB5R2 CYB5R3 CYC1 CYCS CYFIP1 DAG1 DARS1 DAZAP1 DBI DBNL DCD DCPH1 DCTN1 DCTN2 DCTN4 DCTN5 DCXR DDAH2 DDB1 DDHD1 DDOST DDR1 DDT DDX1 DDX17 DDX23 DDX39A DDX3X DDX46 DECR1 DEFA1 DEFB105A DEFB106A DEFB126 DEFB129 DEFB132 DERA DERL1 DGKA DGUOK DHODH DHRS1 DHRS7B DHRS9 DHRSX DIABLO DIPK2A DIRAS2 DKK4 DLAT DLD DLG1 DLST DMAC2L DMBT1 DNAAF4 DNAH10 DNAH12 DNAH17 DNAH2 DNAH3 DNAH6 DNAH7 DNAH8 DNAI1 DNAI2 DNAJA1 DNAJA2 DNAJA4 DNAJB1 DNAJB11 DNAJB8 DNAJB9 DNAJC11 DNAJC3 DNAJC5 DNAL1 DNALI1 DNM2 DNPEP DPCD DPEP3 DPP4 DPY19L2 DPYSL3 DRC5 DRG1 DSC1 DSC2 DSC3 DSG1 DSG2 DSP DSTN DTX3L DYDC1 DYNC1H1 DYNC1I2 DYNC1LI1 DYNC1LI2 DYNC2H1 DYNLL1 DYNLL2 DYNLRB2 ECH1 ECHDC1 ECHS1 ECI1 ECI2 ECM1 ECPAS EDA EDDM3A EDDM3B EDN3 EEA1 EEF1A1 EEF1B2 EEF1D EEF1E1 EEF1G EEF2 EFCAB14 EFCAB5 EFCAB6 EFEMP2 EFHC1 EFHC2 EFHD2 EFR3A EFTUD2 EGFR EHD1 EHD3 EIF2B3 EIF2B5 EIF3A EIF3B EIF3CL EIF3D EIF3E EIF3F EIF3G EIF3H EIF3I EIF3K EIF3L EIF3M EIF4A1 EIF4A2 EIF4G1 EIF4H EIF5A EIF6 ELAPOR1 ELN ELOB ELOC ELOVL1 ELSPBP1 EML2 ENKUR ENO1 ENPP3 ENPP4 ENTPD3 ENTPD6 EPB41L1 EPCAM EPHA2 EPHA7 EPHX1 EPHX2 EPPK1 EPRS1 EPS15L1 EPS8L2 ERAP1 ERAP2 ERG28 ERGIC1 ERH ERICH5 ERLIN1 ERLIN2 ERO1A ERO1B ERP29 ERP44 ESD ETFA ETFB ETHE1 EVPL EWSR1 EXOC1 EXOC2 EXOC3 EXOC4 EXOC5 EXOC7 EXOC8 EXT2 EXTL2 EZR F11 F11R F3 F5 FAAH FABP5 FAF1 FAF2 FAHD2B FAM209B FAM20A FAM20B FAM217B FAM3B FAM3C FAM3D FARP2 FARSB FAS FASN FAT1 FAT2 FBL FBLN2 FBP1 FBP2 FBXO2 FBXO41 FDPS FGA FGB FGFBP1 FGG FGL1 FH FHL1 FKBP15 FKBP1A FKBP4 FLG2 FLNA FLNB FLOT1 FLOT2 FMOD FMR1NB FN1 FNDC8 FOCAD FOLH1 FOLR1 FOXRED2 FRAS1 FREM3 FRK FSCN3 FSIP2 FSTL1 FTH1 FUCA1 FUCA2 FURIN FUS FUT6 FUT8 FXR1 FXYD3 G6PD GAL3ST4 GALE GALM GALNT1 GALNT10 GALNT16 GALNT2 GALNT3 GALNT4 GALNT5 GALNT6 GALNT7 GANAB GAPDH GAPDHS GARIN3 GARIN4 GAS6 GBA1 GBE1 GBF1 GC GCN1 GCNT2 GCNT3 GDF11 GDF5 GDI1 GDI2 GDPD3 GEMIN4 GET3 GFPT1 GFUS GGH GGPS1 GGT6 GGTA1 GIPC1 GK GK2 GK3 GLA GLB1L GLCE GLG1 GLIPR2 GLO1 GLOD4 GLRX GLRX3 GLT8D1 GLTP GLUD1 GLUL GM2A GMDS GMEB1 GMFB GMPPA GMPPB GMPR GNA11 GNA13 GNA15 GNAI1 GNAI2 GNAI3 GNAQ GNAS GNB1 GNB2 GNB3 GNB4 GNG12 GNG5 GNG7 GNMT GNPTAB GNPTG GOLGB1 GOLM1 GOT1 GOT2 GPC1 GPC4 GPD1L GPHN GPI GPR84 GPRC5A GPRC5B GPRC5C GPS1 GPX1 GPX3 GPX4 GRB2 GREM2 GRHPR GRN GSN GSPT1 GSR GSS GSTK1 GSTM2 GSTM3 GSTO1 GSTO2 GSTP1 GSTT1 GSTZ1 GYG1 GYS1 H1-0 H1-10 H1-2 H1-3 H1-4 H1-5 H1-7 H2AB2 H2AC11 H2AC21 H2AC4 H2AZ1 H2BC1 H2BC11 H2BC12 H3C1 H4C1 H6PD HADH HADHA HADHB HAGH HAPLN3 HBA1 HBB HBD HCAR3 HDAC1 HDDC2 HDHD2 HDLBP HEBP1 HEBP2 HEXA HEXB HGD HGS HIBADH HIKESHI HINT1 HINT2 HINT3 HK1 HLA-A HLA-B HLA-C HLA-DRA HLA-DRB1 HLA-E HMGB4 HNRNPA0 HNRNPA2B1 HNRNPA3 HNRNPC HNRNPD HNRNPDL HNRNPH1 HNRNPH3 HNRNPK HNRNPL HNRNPM HNRNPU HNRNPUL2 HOMER2 HP HP1BP3 HPRT1 HPX HRAS HS3ST1 HS3ST3B1 HS6ST1 HS6ST3 HSBP1 HSD17B10 HSD17B4 HSP90AA1 HSP90AB1 HSP90B1 HSPA13 HSPA1A HSPA1L HSPA2 HSPA4 HSPA4L HSPA5 HSPA8 HSPA9 HSPB1 HSPD1 HSPE1 HSPG2 HSPH1 HTN1 HTN3 HTRA1 HUWE1 HVCN1 HYOU1 IARS1 IARS2 IDH1 IDH2 IDH3A IDH3B IFITM1 IFNE IFT172 IFT74 IGF2R IGFBP7 IGSF8 IL18 IL1RN IL4I1 IMMT IMPA1 IMPDH2 INSR IPO4 IPO5 IPO7 IQCN IQGAP1 IQGAP2 IRGC ISOC2 IST1 ITFG1 ITGA2 ITGA3 ITGA6 ITGAV ITGB1 ITGB4 ITGBL1 ITM2A ITM2B IVD IVL IZUMO2 IZUMO4 JCHAIN JUP KARS1 KCTD20 KHDRBS1 KIAA0319L KIF21A KIF5B KIT KLC1 KLHL10 KLK11 KLK2 KLK3 KNG1 KPNA2 KPNA3 KPNA4 KPNA5 KPNB1 KRAS KRT1 KRT10 KRT13 KRT14 KRT15 KRT16 KRT17 KRT18 KRT19 KRT2 KRT4 KRT5 KRT6A KRT6B KRT7 KRT74 KRT75 KRT76 KRT78 KRT8 KRT80 KRT83 KRT9 KSR1 KTN1 LACRT LACTB2 LAMA5 LAMB2 LAMC1 LAMP1 LAMP2 LAP3 LARS1 LASP1 LCMT1 LCN1 LCN2 LCP1 LDHA LDHAL6B LDHB LDHC LEFTY2 LELP1 LETM1 LFNG LGALS1 LGALS3 LGALS3BP LGALS8 LGALS9 LGMN LIMA1 LIMK1 LIN7C LIPH LIPI LLGL2 LMAN1 LMAN2 LMNA LMO7 LOC102724594 LOXL4 LPL LPO LRG1 LRIG3 LRP11 LRP6 LRRC23 LRRC37A2 LRRC37B LRRC59 LSM3 LSR LSS LTA4H LTBP1 LTF LXN LY6L LYN LYPD2 LYPLA1 LYPLA2 LYRM4 LYZ LYZL4 LYZL6 LZTFL1 MACROH2A1 MACROH2A2 MAMDC2 MAN1A1 MAN1A2 MAN1C1 MAN2A1 MAN2B2 MAN2C1 MANBA MANF MANSC1 MAOA MAP1LC3A MAPK1 MAPK3 MAPK9 MAPRE1 MARCKS MAT2A MAT2B MATN4 MBTPS1 MCFD2 MDH1 MDH2 MDK ME2 MELTF METAP2 METRN METRNL MFGE8 MGAM2 MGAT1 MGAT2 MGAT4A MGAT5 MGLL MGP MIA3 MICAL1 MIF MINPP1 MLEC MLF1 MME MOGS MPC1L MPC2 MPDU1 MPI MPO MPP7 MPST MROH7 MRPL16 MRPS26 MSLN MSMB MSN MT-CO2 MTAP MTCH2 MTHFD1 MTPN MTTP MTX2 MUC1 MUC4 MUC5AC MUC5B MUC6 MUC7 MUCL1 MVB12A MVD MVP MX1 MYADM MYBPC2 MYCBP MYCBP2 MYDGF MYG1 MYH10 MYH14 MYH9 MYL12B MYL6 MYO18A MYO1B MYO1C MYO1D MYO5B MYO5C MYO6 MYOF NADK2 NADSYN1 NAGK NAMPT NANS NAP1L1 NAP1L4 NAPA NAPG NARS1 NAT1 NAXE NCALD NCCRP1 NCKAP1 NCSTN NDC1 NDRG1 NDRG2 NDRG3 NDST1 NDUFA10 NDUFA8 NDUFA9 NDUFAB1 NDUFB10 NDUFB5 NDUFS1 NDUFS2 NDUFS5 NDUFS8 NDUFV1 NECTIN2 NEDD4L NEDD8 NEU1 NFS1 NGDN NGLY1 NHERF1 NHERF2 NIBAN1 NIBAN2 NMB NME1 NME2 NME3 NME5 NME7 NME8 NOMO3 NOSTRIN NPC2 NPEPPS NPM1 NPNT NPR3 NPTN NRDC NSF NSFL1C NT5C1B NT5C2 NT5E NTN1 NTN4 NUCB1 NUCB2 NUCLEOLIN NUDCD1 NUDT9 NUMA1 NUP107 NUP153 NUP155 NUP188 NUP205 NUP210 NUP210L NUP50 NUP54 NUP58 NUP62 NUP88 NUP93 NUTF2 OAF OAZ3 ODAD2 ODAD4 ODF1 ODF2 OGDH OLA1 OLFM4 OPLAH OPRPN OPTN ORM1 OS9 OSTF1 OTUB1 OTUB2 OXCT1 P3R3URF P4HB PA2G4 PABPC1 PACRG PACSIN2 PACSIN3 PAEP PAFAH1B1 PAFAH1B2 PAFAH1B3 PAG1 PAICS PALS1 PAM PARK7 PARP4 PARP9 PASK PATE1 PATE2 PATE3 PCBP1 PCBP2 PCDHGB4 PCMT1 PCSK5 PCYOX1 PCYT2 PDCD10 PDCD4 PDCD6 PDCD6IP PDGFA PDGFC PDHA1 PDHA2 PDHB PDIA3 PDIA4 PDIA6 PDILT PDLIM1 PDLIM2 PDLIM5 PDXK PDZK1IP1 PEBP1 PEBP4 PEF1 PFKFB4 PFKL PFKM PFKP PFN1 PFN2 PFN3 PGAM1 PGAM2 PGC PGCKA1 PGD PGK1 PGK2 PGLS PGM1 PGM3 PGP PGRMC1 PGRMC2 PHB1 PHB2 PHGDH PHKB PHPT1 PI3 PI4KA PIBF1 PIGR PIP PIP4K2C PITHD1 PITPNA PITRM1 PKM PKP1 PKP3 PLA1A PLA2G2A PLA2G4B PLA2R1 PLCB1 PLCD1 PLD1 PLEC PLEKHB2 PLIN3 PLOD1 PLOD2 PLOD3 PLP2 PLPP1 PLS1 PLS3 PLSCR1 PLSCR2 PLTP PLXNB2 PMFBP1 PMM2 PNPLA6 POC1B PODXL POF1B POFUT2 PON2 PON3 POTEI PPA1 PPA2 PPEF1 PPIA PPIB PPIC PPIF PPL PPM1L PPME1 PPP1CA PPP1CB PPP1CC PPP1R21 PPP1R7 PPP2CA PPP2CB PPP2R1A PPP2R2A PPP3CA PPP3R1 PPP4C PPP4R1 PPP6C PPP6R1 PPT1 PRCP PRDX1 PRDX2 PRDX3 PRDX4 PRDX5 PRDX6 PREB PRELP PREP PRKACA PRKAR1A PRKAR2A PRKCD PRKCH PRKCSH PRKDC PRKRA PRMT5 PROM1 PROM2 PRPF19 PRPF8 PRPS2 PRPSAP2 PRR27 PRR4 PRSS1 PRSS23 PRSS54 PRSS8 PRX PRXL2A PSAP PSAPL1 PSAT1 PSMA1 PSMA2 PSMA3 PSMA4 PSMA5 PSMA6 PSMA7 PSMA8 PSMB1 PSMB2 PSMB3 PSMB4 PSMB5 PSMB6 PSMB7 PSMB8 PSMC1 PSMC2 PSMC3 PSMC4 PSMC5 PSMC6 PSMD1 PSMD11 PSMD12 PSMD13 PSMD14 PSMD2 PSMD3 PSMD5 PSMD6 PSMD7 PSMD8 PSMD9 PSME1 PSME2 PSME3 PSME4 PTBP1 PTGDS PTGES PTGES3 PTGFRN PTGR1 PTGR2 PTK7 PTMA PTN PTPA PTPRF PTPRJ PTPRS PTTG1IP PURA PYCR3 PYGB PYGL QDPR QSOX1 RAB10 RAB11B RAB14 RAB18 RAB1A RAB1B RAB21 RAB25 RAB27A RAB27B RAB2A RAB31 RAB35 RAB3D RAB5B RAB5C RAB6A RAB7A RAB8A RABGGTA RABL2A RAC1 RAC2 RACK1 RAD23B RAD50 RAE1 RALA RALGAPA2 RALY RAN RANBP1 RAP1A RAP2B RARRES1 RARS1 RASAL1 RBM14 RBMXL2 RCC1 RCN1 RDH11 RDX REEP5 REG3G RHOA RHOC RHOG RHPN2 RIBC2 RMDN3 RNASE13 RNASE4 RNASET2 RNF123 RNH1 RNPEP ROCK1 ROCK2 ROPN1 ROPN1B ROPN1L RP2 RPL10 RPL10A RPL11 RPL12 RPL13 RPL13A RPL14 RPL15 RPL17 RPL18 RPL18A RPL19 RPL21 RPL22 RPL23 RPL23A RPL24 RPL26 RPL26L1 RPL27 RPL27A RPL28 RPL29 RPL3 RPL30 RPL31 RPL32 RPL34 RPL35 RPL35A RPL36 RPL36A RPL36AL RPL37A RPL38 RPL39 RPL4 RPL5 RPL6 RPL7 RPL7A RPL8 RPL9 RPLP0 RPLP1 RPLP2 RPN1 RPN2 RPS10 RPS11 RPS12 RPS13 RPS14 RPS15 RPS15A RPS16 RPS17 RPS18 RPS19 RPS2 RPS20 RPS21 RPS23 RPS24 RPS25 RPS26 RPS27 RPS27A RPS28 RPS29 RPS3 RPS3A RPS4X RPS5 RPS6 RPS6KA3 RPS7 RPS8 RPS9 RPSA RRAS2 RRBP1 RSL1D1 RSPH1 RSPH14 RSPH6A RSPH9 RTCB RTRAF RUVBL1 RUVBL2 S100A1 S100A10 S100A11 S100A13 S100A14 S100A16 S100A4 S100A6 S100A8 S100A9 S100P SAA1 SAA4 SACM1L SAMHD1 SAMM50 SAR1A SAR1B SAXO1 SCAMP1 SCAMP2 SCAMP3 SCARB2 SCCPDH SCEL SCFD1 SCGB1D1 SCGB1D2 SCGB2A1 SCGB2A2 SCIN SCP2 SCPEP1 SCRG1 SDC1 SDC4 SDCBP SDCBP2 SDF2L1 SDF4 SDHA SDHB SDHC SEC11A SEC13 SEC22B SEC31A SEC61A1 SEC61B SEL1L2 SELENBP1 SELENOF SEMA3C SEMA3E SEMA3G SEMG1 SEMG2 SEPTIN10 SEPTIN2 SEPTIN6 SEPTIN7 SEPTIN8 SEPTIN9 SERPINA1 SERPINA3 SERPINB1 SERPINB5 SERPINB6 SERPINF1 SERPING1 SERPINH1 SERPINI1 SETSIP SF3A3 SFN SFPQ SFRP1 SH2D4A SH3BGRL SH3BGRL3 SH3BP4 SH3GLB1 SH3GLB2 SHANK2 SHMT1 SHTN1 SIL1 SIRPB1 SKIC2 SKP1 SLC12A2 SLC13A2 SLC14A1 SLC15A2 SLC1A5 SLC25A10 SLC25A11 SLC25A13 SLC25A3 SLC25A31 SLC25A4 SLC25A5 SLC25A6 SLC2A13 SLC2A14 SLC2A5 SLC31A1 SLC34A2 SLC38A10 SLC39A8 SLC3A2 SLC44A1 SLC44A2 SLC44A4 SLC44A5 SLC5A1 SLC5A8 SLC6A14 SLC9A1 SLCO6A1 SLIT3 SLK SLPI SMAD9 SMCP SMG5 SMIM20 SMPD1 SMPD4 SMPDL3B SMR3B SNAP23 SND1 SNRPD1 SNRPD2 SNRPD3 SNU13 SNX2 SNX6 SNX9 SOD1 SOD2 SORD SORT1 SOSTDC1 SPA17 SPACA1 SPACA3 SPACA4 SPACA5 SPACA7 SPACA9 SPACDR SPAG11B SPAG6 SPAM1 SPANXB1 SPANXD SPARCL1 SPATA18 SPATA19 SPATA24 SPATA3 SPATA31F3 SPATA6 SPATC1 SPCS2 SPCS3 SPEM3 SPESP1 SPINK2 SPINT1 SPINT3 SPMAP2L SPMIP4 SPMIP5 SPMIP6 SPMIP8 SPOCK1 SPOCK3 SPPL2A SPR SPRR1B SPRR2E SPRR3 SPTAN1 SPTBN1 SPTBN2 SQOR SRC SRI SRP14 SRP72 SRP9 SRPRA SRSF3 SRSF4 SRSF7 SSBP1 SSH3 SSNA1 SSR1 SSR4 ST13 ST14 ST3GAL1 ST3GAL4 ST3GAL6 ST6GALNAC6 STARD10 STAT1 STAT5B STAU1 STEAP4 STIP1 STK24 STK26 STK39 STK4 STKLD1 STOM STT3A STT3B STX12 STX3 STX4 STX7 STXBP2 STXBP3 STYXL1 SUCLA2 SUCLG1 SULF2 SULT2B1 SUMF2 SUMO3 SUN3 SUN5 SURF4 SVIP SYNCRIP SYNGR2 SYNGR4 SYNJ2BP SYPL1 SYTL1 TACSTD2 TAGLN2 TALDO1 TAOK1 TAPBP TARS1 TAX1BP3 TBC1D17 TBC1D24 TBCB TBK1 TCN1 TCN2 TCP1 TCP11 TDRD1 TECR TEKT1 TEKT2 TEKT3 TEKT4 TEKT5 TEKTL1 TEX101 TEX46 TF TFAM TFF1 TFF3 TFG TGFB2 TGFBR3 TGM1 TGM2 TGM4 TGOLN2 THBS1 THOP1 THSD4 TIMP1 TIMP2 TIMP3 TINAGL1 TJP2 TJP3 TKFC TKT TKTL2 TLE1 TLN1 TM9SF2 TM9SF3 TMBIM1 TMC5 TMCO2 TMED10 TMED2 TMED4 TMED5 TMED7 TMED9 TMEFF2 TMEM109 TMEM190 TMEM205 TMEM59 TMEM63A TMOD3 TMPRSS12 TMPRSS2 TMPRSS4 TMSB4X TMT1A TMX1 TMX4 TNFSF10 TNFSF13 TOLLIP TOM1 TOM1L1 TOMM22 TOMM34 TOMM40 TOR1A TOR1AIP2 TOR1B TOR2A TOR3A TPD52 TPD52L1 TPI1 TPM3 TPM4 TPMT TPP1 TPP2 TPPP TPPP3 TPST2 TPT1 TPTE TRAP1 TRAPPC2L TRAPPC3 TRIM16 TRIM29 TRIM42 TRIML1 TRIP13 TSG101 TSGA10 TSKS TSKU TSN TSNAX TSNAXIP1 TSPAN1 TSPAN13 TSPAN14 TSPAN31 TSPAN6 TSPAN8 TSSK2 TSTD1 TTC13 TTC17 TTC29 TTC38 TTLL12 TTR TTYH3 TUBA1C TUBA3C TUBA4A TUBB TUBB2A TUBB4B TUBB6 TUFM TWF1 TXN TXNDC15 TXNDC16 TXNDC17 TXNDC5 TXNL1 UAP1 UAP1L1 UBA1 UBA6 UBE2D3 UBE2I UBE2K UBE2L5 UBE2N UBE2V1 UBE3A UBE4A UBL3 UBR4 UBXN11 UBXN6 UCHL1 UCHL3 UCHL5 UFM1 UGDH UGGT1 UGGT2 UGP2 UMOD UPF1 UPK1B UPK3BL1 UQCR10 UQCRB UQCRC1 UQCRC2 UQCRH USO1 USP14 USP5 USP7 UXS1 VAC14 VAMP2 VAMP8 VAPA VARS1 VASP VAT1 VBP1 VCL VCP VDAC1 VDAC2 VDAC3 VEGFB VIM VNN2 VPS13A VPS13C VPS25 VPS26A VPS28 VPS35 VPS37B VPS4A VPS4B VRK3 VSIG10L VTA1 VTCN1 VTN VWA1 WARS1 WASF2 WBP2 WDR1 WDR77 WFDC2 WFDC8 WNK2 XPNPEP1 XPO1 XPO7 XRCC5 XYLT2 YARS1 YBX1 YWHAB YWHAE YWHAG YWHAH YWHAQ YWHAZ ZG16B ZMYND12 ZNF185 ZNF7 ZNF91 ZPBP ZPBP2

Column: 41467_2025_63075_MOESM7_ESM.xlsx-D_UC_TEAR_EV_GPEP-Genes
Genes (29): ACTB ACTR2 ALDH16A1 ATP1A1 CAPN2 CFH CLU DMBT1 HSPA2 HSPG2 KRT10 KRT13 KRT19 LACRT LGALS3BP LTF MYH14 MYL1 MYL12B MYL6 PIGR PPIA PPIB PPM1L RAB27B RAB3D SCGB2A1 TUBA3C YWHAZ

Column: 41467_2025_63075_MOESM7_ESM.xlsx-E_EVGpro_TEAR_EV_GPEP-Genes
Genes (483): A4GALT ABHD14A ABI3BP ABRAXAS2 ACE ACP2 ACP3 ACP5 ADAM10 ADAM9 ADAMTS17 ADAMTSL4 ADGRF1 ADGRG6 ADGRV1 AEBP1 AGPAT1 AGRN AHSG AKAP4 ALPL AMY1A ANGPT1 ANGPTL1 ANGPTL4 ANO6 ANPEP APCDD1L APCS APLP2 APMAP APOB APOD APOF APOH APP ASAH1 ASPH ATF6B ATP1B1 ATP1B3 ATP6AP1 ATRN AZGP1 AZU1 B3GALNT1 B3GALT5 B3GAT3 B3GNT2 B3GNT7 B4GALT4 B4GAT1 BMP1 BMP3 BPNT2 BSG BTD BTN3A3 C1GALT1C1 C1R C1RL C2 C3 C4A C4BPB C6 C6orf58 C8A C8B CACNA2D1 CADM1 CALU CAPN2 CCL28 CD109 CD302 CD38 CD44 CD55 CD58 CD59 CD63 CD74 CD82 CDCP1 CEACAM1 CEACAM5 CEACAM6 CELSR2 CES1 CFB CFH CFHR2 CFI CHL1 CHST1 CHST10 CHST12 CHST3 CHST4 CHST6 CHST9 CLIC1 CLN5 CLTC CLU CLUL1 CNTN1 COCH COL21A1 COL22A1 COL6A1 COL6A2 CP CPD CPQ CPVL CREB3L2 CREG1 CRLF1 CSGALNACT1 CTNNA1 CTSA CTSB CTSC CTSD CTSF CTSH CTSL CTSV CTSZ CXADR CYB5R1 CYB5R3 DAG1 DMBT1 DNER DPP4 DSC2 DSG2 DSPP ECM1 ECM2 EEF1A1 EGF EGFR ENPP1 ENPP3 ENTPD3 EPCAM EPHA2 ERAP2 ERBB2 ERO1A ERO1B EXT2 F11 F12 F2 F3 F5 FAM20A FAM20C FAM3D FAT1 FAT2 FBLN2 FCGBP FGFRL1 FICD FLNB FMOD FN1 FOLH1 FOLR1 FREM3 FSTL1 FTH1 FUCA1 FUCA2 FURIN FUT2 FUT6 GAA GALNT1 GALNT10 GALNT11 GALNT3 GALNT5 GALNT6 GALNT8 GAS6 GBA1 GCNT2 GCNT3 GDF11 GDF5 GGH GGT1 GLA GLB1 GLB1L GLCE GLG1 GLT8D1 GLTP GNPTAB GNPTG GOLM1 GOLM2 GPC3 GPNMB GPX4 GREM2 GRN GUSB H6PD HEXA HLA-A HLA-B HLA-DRB1 HP HRG HS3ST1 HS6ST1 HS6ST3 HSP90AB1 HSP90B1 HSPA13 HSPA2 HSPG2 HYOU1 ICAM1 IDUA IFNAR1 IFNAR2 IGF2R IGFBP3 IGSF10 IL10RB IL17RA IL19 IL6ST IL7 ITGA2 ITGA3 ITGA6 ITGAV ITGB1 ITGB2 ITGBL1 JCHAIN KCNN4 KLK5 KLKB1 KNG1 KRT10 KTN1 LACRT LAMB2 LAMC1 LAMP2 LAMP3 LCN2 LDHA LFNG LGALS3BP LGMN LIFR LIPA LIPH LOXL4 LPO LRG1 LRIG1 LRIG3 LRP11 LRP1B LRP2 LSAMP LSR LTBP1 LTBP2 LTBP3 LTF LYPD3 MAN1A1 MAN2A2 MAN2B1 MAN2B2 MANBA MATN4 MBTPS1 MEGF8 MET METTL9 MFGE8 MGAM2 MGAT5 MIA3 MICA MINPP1 MME MPO MPZL1 MPZL2 MSLN MUC4 MUC5AC NAGLU NAXD NBL1 NCSTN NDST1 NDST2 NEO1 NEU1 NOMO3 NPNT NPTN NT5E NTN1 NTN4 NUCLEOLIN OLFM1 OLFML3 P4HTM PAMR1 PBXIP1 PCDHGA8 PCDHGA9 PCDHGB3 PCDHGB6 PCDHGB7 PCSK2 PCSK5 PCYOX1 PDGFC PHB2 PIGR PKDCC PKHD1L1 PLA2G15 PLA2R1 PLOD1 PLOD2 PLOD3 PLTP PLXNB1 PLXNB2 PLXNB3 PON1 PON2 PON3 POTEI PPIB PPIC PPM1L PPT1 PRELP PRKCSH PRNP PROC PROM1 PROM2 PRSS22 PRSS23 PSAP PSMA3 PTGDS PTGFRN PTK7 PTPRC PTPRF PTPRJ PTPRS PTTG1IP QPCT QSOX1 RAB2A RAB4A RARRES1 RCN1 RNASET2 RPS6 RRBP1 RTN4RL1 RXYLT1 SCARB2 SCGB2A1 SCGB2A2 SCUBE2 SEL1L SELENOP SEMA3E SERPINA1 SERPINA3 SERPINA4 SERPINA5 SERPINE2 SERPING1 SERPINI1 SEZ6L2 SFRP1 SFRP4 SFTPD SIAE SIDT1 SIL1 SLC15A2 SLC1A5 SLC3A2 SLC44A2 SLC5A1 SLC6A14 SLIT2 SLIT3 SMOC1 SMPD1 SNED1 SORL1 SOSTDC1 SPARCL1 SPINT2 SPRING1 SRPRA ST3GAL1 ST3GAL4 ST3GAL6 ST6GALNAC6 STAU1 STIM1 SULF1 SULF2 SUMF1 SUN2 SYPL1 TACSTD2 TCN1 TERF1 TFPI2 TGFB2 TGFBR3 THBS1 THSD4 TIMP1 TINAGL1 TLR1 TLR2 TM2D1 TM2D3 TM9SF3 TMEM59 TMEM87A TMEM87B TMPRSS2 TNFRSF11A TNFSF10 TNFSF13 TOR1AIP2 TOR1B TOR2A TPP1 TPST2 TRIL TSPAN13 TSPAN3 TSPAN6 TSPAN8 TTC17 TXNDC15 TXNDC16 UGGT2 UPK3BL1 USO1 VCP VDAC2 VEGFC VSIG10L VTN VWA2 WNT5A XYLT1
